Paper: PMC11835853
Gene lists read by software from the paper's tables and supplementary files (Rummagene). Names were converted to human gene symbols, whatever the organism studied; row order is not kept.

Column: fimmu-16-1492751.nxml-Table_1-Gene; fimmu-16-1492751.nxml-Table_2-Gene; fimmu-16-1492751.nxml-Table_3-Gene; fimmu-16-1492751.nxml-Table_4-Gene; fimmu-16-1492751.nxml-Table_5-Gene
Genes (26): ADA, AIRE, ATM, BTK, CD40LG, CYBB, DCLRE1C, ELANE, FAS, FOXP3, G6PD, GATA2, IFIH1, IL2RG, ITGB2, JAK3, KMT2D, MEFV, MVK, NLRP3, RAG1, RAG2, SERPING1, STAT1, STAT3, WAS
